Gene lists read by software from the paper's tables and supplementary files (Rummagene). Names were converted to human gene symbols, whatever the organism studied; row order is not kept.

Genes (9): CALB2, CDH11, LOX, LOXL1, LOXL2, MSLN, SULF1, THBS2, ZFPM2
Column: 40364_2019_Article_180.nxml--Gene

Paper: PMC6950830
